Paper: PMC6013708
Gene lists read by software from the paper's tables and supplementary files (Rummagene). Names were converted to human gene symbols, whatever the organism studied; row order is not kept.

Column: bsr-38-bsr20180114.nxml--Gene
Caption: frequencies of included SNPs among the controls conformed to HWE. As is shown in **Table 1**  Association between polymorphisms in nucleotide excision repair pathway genes and ovarian cancer riskERCC1XPAXPCERCC2ERCC4XPG
Genes (6): ERCC1, ERCC2, ERCC4, ERCC5, XPA, XPC
